Gene lists read by software from the paper's tables and supplementary files (Rummagene). Names were converted to human gene symbols, whatever the organism studied; row order is not kept.

Genes (19): ALKBH5, WTAP, YTHDF2, YTHDF1, IGF2BP3, VIRMA, YTHDC2, FMR1, HNRNPA2B1, IGF2BP2, ZC3H13, RBM15, YTHDF3, IGF2BP1, RBM15B, ELAVL4, METTL14, YTHDC1, ELAVL3
Column: ENEURO.0125-20.2020.nxml--Unnamed_0
Caption: 3. We also performed unpaired (two-tailed) Student’s t tests for the RNA-seq data analysis (**Table 4**)  Summary data of m6A-related gene profiles in control versus AD subjectsMETTL3CBLL1↑FTOEIF3A

Paper: PMC7540926
